Paper: PMC11436736
Source: Rummagene, which extracts columns of genes from supplementary tables. Genes are given as human symbols even where the study used another organism, and not in the table's order.

Column: 41598_2024_73274_MOESM1_ESM.docx-0-Gene_Symbol
Genes (5): ATAD2 CCND1 CCNE2 CDK2 GAPDH

Column: 41598_2024_73274_MOESM1_ESM.docx-1-Antibody
Genes (7): AKT1 ATAD2 CCND1 CCNE2 CDK2 CDK4 GAPDH
